Source: Rummagene, which extracts columns of genes from supplementary tables. Genes are given as human symbols even where the study used another organism, and not in the table's order.

Genes (7): BGLAP, GPX4, IRF3, RUNX2, SPP1, STING1, TBK1
Column: 40510_2026_607_MOESM1_ESM.docx-0-Antibody

Genes (5): ACSL4, BGLAP, GPX4, RUNX2, SPP1
Column: 40510_2026_607_MOESM1_ESM.docx-2-Antibody

Paper: PMC12799880
